Gene lists read by software from the paper's tables and supplementary files (Rummagene). Names were converted to human gene symbols, whatever the organism studied; row order is not kept.

Genes (118): ADAMTSL1, ADGRD1, ALOX15B, ALPK2, ANGPTL1, ANKRD1, AOX1, ATP8B1, B3GALT2, BMAL2, CAP2, CCDC69, CDH20, CH25H, CHRDL1, CIDEC, CNR1, CPED1, CPM, CRISPLD2, DACT1, DEPP1, DIAPH3, DOK5, DRAM1, DUSP14, E2F7, EDNRB, ESM1, FASN, FGF2, FGF5, FGL2, FKBP5, FMN2, FOXO1, FST, GALNT12, GALNT15, GAS1, GDF15, GINS2, GLUL, GREB1L, GREM2, HIP1, HSD11B1, HSPB7, ICAM1, IER3, IFI44L, IL1R1, IL6, IMPA2, IRS2, ITGA3, KCND2, KLF15, KLF2, KRT34, LMO3, LPXN, MAOA, MME, MMP1, MT1E, MT1F, MT1G, MT1M, MT1X, MYBL1, MYCT1, NEFL, NEFM, NEK7, NGF, NIBAN1, NID1, NRCAM, NTN4, OXTR, PDE1C, PDE7B, PDK4, PER1, PIK3C2B, PRUNE2, PTPRB, RAB3B, RASD1, RASSF4, REV3L, RGCC, RGS2, RHOJ, RNF144A, SAMHD1, SAT1, SCN9A, SEMA3D, SGO1, SKA1, SLC19A2, SLC4A4, SLC7A8, SLC9A7, SMAGP, SMURF2, TBC1D2, TEK, TM4SF1, TMEM158, TMT1A, TMTC1, TNFRSF11B, TSC22D3, WNT5A, ZBTB16
Column: main.nxml--Gene_Symbol
Caption: reactions were performed in technical triplicate. The primers used for RT-qPCR are listed in **Table 5**  RT-qPCR primer sequences. Oligonucleotide primers used to analyze the differential expression of genes after 24 h of adipogenic and osteogenic differentiationADH1BMT1EFADS2VEGFAWNT2CRABP2GAPDH

Genes (7): ADH1B, CRABP2, FADS2, GAPDH, MT1E, VEGFA, WNT2
Column: main.nxml--Gene_Name

Paper: PMC6970145
